Source: Rummagene, which extracts columns of genes from supplementary tables. Genes are given as human symbols even where the study used another organism, and not in the table's order.

Genes (12): SERPINE2, HAMP, CSF2RA, RTN1, MYOC, C1QTNF5, PLOD3, MT3, CNTN5, FUCA2, LARGE1, ANTXR1
Column: 401_2024_2709_MOESM1_ESM.docx-2-Gene_ID

Paper: PMC10933199
